Paper: PMC11583999
Source: Rummagene, which extracts columns of genes from supplementary tables. Genes are given as human symbols even where the study used another organism, and not in the table's order.

Column: v1.xml-Table_1-Gene
Genes (8): MDH1, ACO2, SUCLG1, PDHA1, PDHA2, OGDH, ACLY, SDHC
